Gene lists read by software from the paper's tables and supplementary files (Rummagene). Names were converted to human gene symbols, whatever the organism studied; row order is not kept.

Genes (5): ATP5PF, F2, F3, F5, F7
Column: pharmaceutics-14-02269.pdf-1-Unnamed_0; pharmaceutics-14-02269.nxml--Formulation
Caption: aminoclay were dissolved in water. The drug and excipient ratios varied, as shown in **Table 1**  Composition of the lipid-based solid dispersionsCurcuminF1F2F3F4F5F6F7

Paper: PMC9697399
